Paper: PMC2533330
Gene lists read by software from the paper's tables and supplementary files (Rummagene). Names were converted to human gene symbols, whatever the organism studied; row order is not kept.

Column: 1471-2148-8-226.nxml--Gene_names
Caption: to search the entire human proteome. In addition to retrieving all known human RFX genes–RFX**1**  Names and Protein ID of Representative RFX genesRFX1RFX2RFX3RFX4RFX5RFX6RFX7
Genes (7): RFX1, RFX2, RFX3, RFX4, RFX5, RFX6, RFX7
